Source: Rummagene, which extracts columns of genes from supplementary tables. Genes are given as human symbols even where the study used another organism, and not in the table's order.

Genes (11): CXCL10 DDX60 GAPDH IFITM3 ISG15 RPL22 RPLP0 RPS6 SAMHD1 STAT1 UBA52
Column: evcna-6-1-87-SupplementaryMaterials.pdf-2-Name

Paper: PMC11977360
